Paper: PMC10582337
Gene lists read by software from the paper's tables and supplementary files (Rummagene). Names were converted to human gene symbols, whatever the organism studied; row order is not kept.

Column: DataSheet1.docx-0-Gene
Caption: Click here for additional data file
Genes (9): NEB, TRPV6, ODAD1, AMT, SMPD1, RTL3, TRIP11, CC2D2A, POLRMT

Column: DataSheet2.docx-0-Gene
Caption: Click here for additional data file
Genes (31): FOXE1, ESRRB, SMARCAL1, NEB, IL11RA, UGT1A1, ABCB11, VIPAS39, CYP1B1, DGUOK, ASS1, AUH, LRP2, B4GALT1, ABCA12, NPC2, LTBP2, SRD5A2, CHRND, DYSF, POMT2, RDH12, RAB3GAP1, CNGA3, MERTK, HADHA, SURF1, GALC, SARDH, ANTXR1, GGCX
